Paper: PMC9606367
Gene lists read by software from the paper's tables and supplementary files (Rummagene). Names were converted to human gene symbols, whatever the organism studied; row order is not kept.

Column: 41598_2022_Article_22933.nxml--ID
Caption: twenty (20) times to ensure a normal performance of the experiment. Tables 2 and **3**  Some IEEE CEC functions applied to evaluate the IESOA method. Note: Shift is (S), and Shift Rotate (SR)C1C2C3C4C5C6C7C8C9C10C11C12C13C14C15
Genes (10): F10, F7, F3, F9, F12, F5, F8, F2, F11, ATP5PF

Column: 41598_2022_Article_22933.nxml--Basic_function
Genes (10): C4A, SUPT20H, C2, C12orf57, C3, C5, C9, C7, PLAC8, C6
